Paper: PMC8128094
Gene lists read by software from the paper's tables and supplementary files (Rummagene). Names were converted to human gene symbols, whatever the organism studied; row order is not kept.

Column: 11628_2021_Article_445.nxml--Variables; 11628_2021_445_MOESM1_ESM.docx-0-Variable
Caption: No cross weightings were reported among the constructs, confirming the discriminant validity. As Table **3**  Factor loadingsTA1TA2TA3TA4RB1RB2RB3RB4RB5RP1RP2RP3RP4AS1AS2AS3AS4EP1EP2EP3EP4EP5SA1SA2SA3SA4RV1RV2RV3RV4RV5
Genes (16): STMN4 PTGDR TAAR1 STAG3 STAG1 RP1 TAAR9 PTGER1 RB1 STAG2 PTGER4 RHO RP2 PTGER3 PDS5B TAAR6
